Paper: PMC13753672 (part 24 of 61)
Source: Rummagene, which extracts columns of genes from supplementary tables. Genes are given as human symbols even where the study used another organism, and not in the table's order.

Column: PTR-40-6154-s001.xlsx-Sheet1-Unnamed_59
Genes (1861): LYSMD4, TMEM175, CYB561, THSD7A, RAB36, FBXO48, HYKK, SRPX2, LYPD6B, SCARA3, HMGN2, CDON, MROH2A, PRADC1, CFAP97, UTRN, FOXO3, KCND1, SPATA2L, SHANK1, MCC, IL6R, TMEM184A, MAGED2, EHD2, VGLL3, PRR33, H1-2, CLDN2, NPR3, RBP2, TRAPPC6A, BUB1, TGFBR2, TRIL, COL28A1, SP3, CRIM1, MMP2, PTK2B, ISM1, ZKSCAN7, GLT8D1, SFXN2, P2RX7, STIL, SLC7A3, SORBS2, VIM, LRP6, HLTF, STEAP2, PIK3R1, ZNF423, NRBP2, TAP1, SORBS3, NPAS3, NAALAD2, CBLN3, H2AZ2, NFATC2, GPC6, ADAM23, STAG2, FMR1, CCDC34, TMEM204, ZAN, DIPK2A, GSTT1, XRRA1, SPACA6, IDS, RYK, ABHD18, SYT13, CLDN19, SYNGR4, TET1, CD38, EVI5L, IRF1, TEAD3, LASP1, SEMA3C, CIP2A, LDHB, TUBB, CTDSPL, MYADM, SULT1A1, CAPN6, TOP2B, HINT3, PARP12, FAM114A1, TRPM6, CRYL1, AOC3, UBE2C, SP100, LPL, COL5A1, RND3, DRC8, MX2, ARHGEF9, HMGN5, RNPC3, NLRP2, SLC35F3, LNPEP, ABCD1, SMC2, SERPINH1, HSF2BP, DRAXIN, ETFBKMT, CCL11, BCL9L, LRRC75B, PKD2, CPEB3, HIC1, FGFR2, RDH10, XPA, PCDHB13, PYGO1, TRMT2B, CAPS2, SLC6A7, H4C9, TLR6, SSPN, A4GALT, SYNPO2, TLR1, CFAP119, NFIX, IFITM1, PNN, UBE2L6, NTRK3, LRRC70, KIFC1, COL5A2, HJURP, GRIA1, WNT2B, EFR3B, DPEP2, CCL17, ALDH6A1, GNAI2, TNR, HMGCS1, TSACC, KCNJ15, LCA5L, COPZ2, NWD1, STXBP3, PLCD1, HSPA12A, TCP11X2, MT-ND3, TSLIG1, AAMDC, HAUS3, TSPAN32, FBXW9, CEP112, ZFPM2, ACTG2, EBF3, CASP12, TMEM14A, TRIM43, ANO1, AHDC1, TMEM176A, MAT2B, MGST3, MT-ATP8, ARHGAP28, COL12A1, ATL3, CXCL17, NTN3, CLEC11A, TBC1D10C, MAPK12, GLP2R, RERG, PLAC8, TAF9B, DZIP3, MAPT, FHL1, MAP3K14, GNAQ, BLOC1S1, CCNB2, LRRC32, CD248, SVEP1, PLTP, LY6D, SKA3, SACK1D, PSRC1, SORCS1, PALM3, IQANK1, ATP6V1G2, PEG3, HYCC2, OXCT1, ASAP1, FAM135B, SLC8A1, PPP3CA, NCOA2, OAZ3, PMP22, MAB21L1, H2AX, ABCD2, MXRA8, ANKLE1, TNFSF13, CTDSP2, PLA2G4C, MSRB2, GLI3, NUDT16, SMC3, SPATA9, SUGCT, PHYHIPL, EDN1, GLT8D2, CLIP4, IFI35, ROCK2, CFAP100, TTK, MAGED1, CCDC89, MOV10, CENPF, CDKN3, TOR1AIP1, SLC3A1, CENPL, JADE2, ARHGAP19, ADGRL2, ADD1, NIPBL, ARHGAP29, ZFTA, CRIP1, IKZF2, ALDH3B2, NEDD4, SPTBN1, KRT17, TFPI, FAM111A, CNGB1, SEMA3F, WNT6, ARMC2, GPR153, GAS2L3, LBP, HP, S100G, STAT2, EPHB3, ADAMTS1, SUSD6, OSCP1, IFT81, TNMD, ZBTB16, WNT4, RIGI, EVC, PDGFC, ARID5B, KIF20B, WNT10B, NUGGC, TRPS1, ASAH2, UBQLN2, ARHGEF17, GPR75, DSCC1, IL6ST, RNASE10, PSCA, PCDHB6, WT1, PSD4, RP2, TSGA10, JARID2, CREB1, KIF23, KAZALD1, RUNX1T1, PCDHB16, PRELID2, SKI, TRIM65, PSD3, EPHB6, ROR1, FGFBP3, PTBP2, MUSTN1, CDH2, CCNE2, MT-ND6, ESR2, CPEB2, OPN1SW, SAPCD2, FAM161A, CDC42EP2, SSBP3, KRT83, GJB5, NOL3, LAG3, CASP14, PDE4D, ZCCHC7, TIA1, MIS18BP1, KLHL23, SUSD1, NPNT, BTD, ABCG8, PNRC1, KCNN3, RSRP1, DMPK, RORC, TRAFD1, ZNF260, PLAG1, PPIC, ITGA11, SAP25, KAT6B, ULBP1, FZD2, PPL, RNF144A, MGMT, ADAMTS10, RARRES2, IGLON5, EDNRA, PAPOLB, DZANK1, DNM3, BAHCC1, PLEKHH2, HNRNPA1, CAMP, PCDHGA4, SH3BGRL, PCDHGA8, BRCA2, H1-3, PRUNE2, BCO2, TST, GPHA2, ARRDC3, PRRG1, PCYT1B, FGF23, MSRB3, RBM43, TRMU, RGS4, PRCD, LPIN1, ABCG2, EMILIN1, PRELP, CCPG1, ZBTB8A, ALPK1, SPA17, CUBN, AMOTL2, CRIP2, RTL5, PVRIG, DYNLL1, TCTN2, MBNL2, RASL11A, UBAP1L, TRIM68, CCL8, RADIL, PANK1, FUBP1, STARD13, TTC14, KATNAL2, BGN, PFKL, PCDHB11, CFAP210, LGI4, IRF9, PCDHGB6, CDC42EP1, KIF2C, CCDC15, PDGFRL, NME4, RNF207, CHPT1, HMGB3, CLVS1, SCN2A, CCN4, COL6A1, MBNL1, EMX2, ATOSA, DYRK1B, TMC4, CYP11B1, ZGRF1, SYNM, PHYH, RASSF4, SFPQ, EBF1, CARNS1, YDJC, CD46, PIGP, YPEL4, PRDM11, ARHGAP42, AKNAD1, CARD6, HTRA4, MT-ATP6, CYB5R3, SYNPO2L, PTN, H4C14, THRA, ANLN, SNED1, COL6A2, TNNI3, CRELD1, MT-ND5, AACS, TBL1XR1, WDR5B, ADARB1, PCLAF, CWF19L2, WDR19, KLHDC8A, ECE2, MAOB, RACGAP1, ITGBL1, BBS1, XKRX, TRIM6, ERCC6L2, LFNG, TFDP2, LMNB1, APOH, TBC1D19, NR1D1, PRRX1, OIP5, RIN2, YPEL1, CC2D2A, CCDC138, MEIS2, NDN, ANAPC13, ZMAT1, PTGER1, PARPBP, HOXA6, NUAK2, CMC4, SPON1, TENT5B, GMDS, UNC13C, PFKFB3, FBXO5, VSIR, AXDND1, INPP5K, ADAM12, CAVIN1, AMOT, CD80, ORM1, ACTA2, SMAD9, MCEE, MAF, NEIL3, ADAMTS5, PLLP, DLX1, ANXA6, C3, ULK2, OSGEP, ENG, FST, MIIP, SMC6, CACNA1A, PIK3R3, PGGHG, CTNND1, CCDC148, BBX, GPR146, PLXNB3, FBLN5, CCDC8, GPC4, HOXD4, PCDHB10, TUBA1A, PIPOX, FMOD, TCP11L2, UPF2, PCM1, THPO, METTL27, FABP5, MORN2, SCAI, TSC22D2, SPATA1, TUSC1, H2BC18, CFAP69, GNG11, INHA, ALDH3A1, PGK1, PLEKHA4, POLK, DNASE1L1, KRT15, CCL20, IGFBP7, MEGF6, AKAP12, DNAJB4, FAM171A2, KIF4A, STRA6, TRIQK, ARHGAP23, FN1, SLC4A4, NDUFV3, FOXM1, STARD4, PCDHGC5, THY1, PABIR2, TLR3, TMEM35B, CACNB4, CCDC191, DIAPH3, ESYT2, NFATC4, ERAP1, YPEL2, GAS1, ADAMTS15, GAB3, ADGRA2, SLC16A3, ABCB11, GANC, GPR88, TERF1, GLIS2, B3GNT8, HDGFL3, PROB1, FAM13C, TSPYL4, DBP, GLIPR2, MBLAC2, PID1, ATP1B2, SPATS1, BBC3, CERS4, PRKN, PCDHGA12, MRC2, NPFF, PLCB4, ANG, CTSO, CCDC73, BUB1B, CCDC18, PCDHGB2, TM6SF1, FAM180A, MYO1A, MRAS, SPIB, PGBD1, LDB1, GBP3, ATXN1, ISLR, LY6S, SMIM19, CAVIN3, MFAP5, SLX4IP, MRGPRF, IFITM2, S100A4, CRISPLD2, MTURN, SEPTIN7, EVA1B, SNTA1, SLC25A23, AP1S2, SSC5D, PCMTD2, ADGRE5, GBP6, FIGNL2, PRDX4, FKBP7, HRCT1, LNX1, LCAT, CAPN5, RECK, PTMS, MAP2K6, SOD3, DCLK1, SSB, SFRP2, TROAP, LOXL2, ATP11C, ARHGEF15, RALGDS, GPSM1, CREBRF, S1PR3, MT-ND2, GDPD3, DTX3L, TBX15, SH3RF2, CD33, TCF19, PCDHB9, BAZ2B, MID1, CLEC2D, ADAM33, LRRC14B, GPX7, IL16, DLK2, SPON2, SH2D3C, SLC16A4, CACNA1G, TICAM1, ZUP1, RASSF2, NOX4, PLEKHA2, FECH, DDIAS, ADAMTS2, PKP2, ZFP36L1, APC2, CXXC4, ABHD14B, SMIM40, EFEMP2, PBX1, RAB7B, TRABD2B, STYK1, ARHGEF6, LRCH2, TTC28, STAT1, SMIM1, PARM1, LRPAP1, PTEN, RNF150, AK3, MAGI3, CREB3L1, ZBTB20, TNFRSF25, SLC25A45, SGPP1, CENPP, LCTL, H1-0, GJC2, HYLS1, PDE3B, GDPD2, DEPDC1B, FERMT2, FGD2, COMP, NCAM1, SLAMF8, CASK, LRGUK, CORO2B, COL11A1, NARF, CXCL12, GJA5, MELK, HGF, MCAM, ALDH1A1, MYLK, TBX6, HNRNPH1, PHEX, TAFA2, LRRC17, DNAAF3, PML, MICAL1, PCDHGA3, CEP70, PARP14, RBL2, CD34, NAB2, TADA1, NANOS1, PLAC1, HAS1, RHOJ, RTP4, MTUS1, LPCAT2, OMP, TGFB1I1, ARRDC1, TGFBR3L, NFIB, ASB4, PRPS2, DLC1, RGS2, CSRP1, CCDC159, MAML2, HOXA2, KCTD14, STARD10, MASP1, FAM229B, PNMA1, SLC12A2, FOXO6, SFXN4, HACD4, ATP2B4, COL4A6, PARP16, P4HA1, SEMA3B, H2BC4, NUP210L, DCST1, RESF1, FGF7, IL15RA, IFI44, ZFP14, CMPK2, KRT13, IL1R1, STON1, VCAM1, GGT7, LEKR1, ADAMTS16, NR3C1, MPP7, EEIG2, RCBTB2, NPY1R, POSTN, MYBL1, SCARF2, UGCG, MYLIP, PITPNM3, APLN, NMRAL1, GALNT18, PELI2, POLQ, LPAR4, PCDHGA6, NCAPH, ADCY1, LMOD1, TNS2, ACTA1, SLC39A13, HEXIM2, KNL1, COL3A1, PEG10, PXMP4, SPIN4, WDR27, CALML4, GUF1, GFPT2, MAB21L3, THBS1, MXD4, THBS3, MMP19, GDPD5, ATOH8, BRWD3, NAALADL1, KIF26B, CCNG1, BMPR2, RBMX, IFITM5, KIF11, PILRA, SMAD6, FOXC1, SMARCA2, MARCKS, PTGFR, KIF5A, ITPKB, ITGB3BP, GAS2, MTCP1, ASPM, VWA5A, MX1, MFSD2B, LYSMD3, IGF1, PCDHB7, ECT2, TDRKH, RFX7, SHCBP1, UPK3B, ASPA, RIPPLY1, HMMR, EQTN, VCL, KCNRG, ARSJ, IP6K2, CENPE, RTL8A, CLU, LPAR1, DCXR, TOB1, GYPC, FBXO32, MYL6, ASPN, TNFRSF14, PIF1, SLC5A9, PDGFB, UGDH, H1-4, KLF8, TG, ORM2, ADAM10, HERC6, VNN1, IQGAP3, NMI, RNF125, BBS9, DLGAP5, ANKRD37, RBM4B, ITIH2, TFAP2A, RNASEL, H2AC6, S1PR1, NCKAP5, OAS2, AFAP1L2, MEGF9, SRR, FCGRT, COL4A5, GNG12, BRCC3, NR2F6, NIBAN1, SLC38A4, CBX7, EFHC1, SCD5, SOX11, CCNB1, GGT6, NUSAP1, RAB3IL1, SMCO3, RFX3, CAPNS2, PDE1C, KIF22, TBC1D9, PRR11, PLEKHG2, SPMIP7, NANOG, ACTN3, ZHX3, GAB1, H2BC9, CNTLN, N4BP2, CFB, BMP1, P4HTM, SAT2, BCOR, PROX2, TMEM191C, ITSN1, PDK1, SPOCD1, TET2, TGFB2, JADE1, CCNA2, MT-ND4, NEMP2, ZBED3, STK36, ANKRD35, MYL9, CDKN1B, KMT5C, TUBB2B, SSC4D, HIVEP3, HMGB1, EGLN1, ITGA2B, MACROD1, ZFR2, PIMREG, SAMHD1, EPM2AIP1, SKA2, MNS1, PARVA, ZNF292, COL8A1, GPR162, F8, LENG8, TLN2, LAMA4, BNC2, SAMTOR, SLC35G2, NHS, STX1B, SLC1A3, CKAP2L, ABCA9, TMEM119, GLI2, CAVIN2, C8G, AOX1, VPS13A, COPS2, NAT2, STX11, IGIP, ACACB, CYB5A, PMVK, FAM162A, BIRC5, KIF15, CKAP2, ZBTB4, TGFB3, PDLIM2, AKAP7, ITGB5, CYGB, FKBP1B, IDH1, SERPINA9, PAXX, ARHGEF39, PALLD, GSTM2, TSHZ3, PREX2, SELENOP, ACRBP, ANXA1, FOXRED2, AHR, SAMD10, CASP7, CCN5, ARSG, C1QTNF1, CENPM, CCDC28B, MYORG, PHF19, CHRD, HACL1, ABCC3, H2BC6, PRRX2, MPST, CALHM5, SMC4, MMP28, FUNDC1, THOC2, FRK, APP, KIF18B, KNTC1, FBLN1, APOD, WNT5A, GBP2, CELF5, FAM110B, STEAP4, CASP1, HMGB2, RFX5, TAPBP, RPS6KA5, THBS2, C4B, TCEA3, HMGCR, FZD1, PAPPA2, OGT, INKA2, VILL, CXCL1, IRF2, PLCB1, EPAS1, S100A1, HOOK3, PTX3, CDO1, CLDN15, MUC2, ENPP3, COLQ, TRPV2, CCDC17, SHROOM3, NHSL1, FARP2, WDR6, PARP9, EPB41L2, PRG4, CEP135, FKBP14, VEGFC, CD109, MT-ND4L, GRK5, PPP1R12A, SPAG6, KNSTRN, CTXN1, CENPK, PSMB9, LMO4, EFCAB11, PAPSS2, ARID4A, SPARCL1, MEIOB, AURKB, ARHGAP5, KMT2E, PRSS23, GADD45B, USP18, GCNT3, RRAS, CREB3L2, MUC1, NUF2, TRIM43B, CDH11, KLHL33, BBS10, C1QTNF6, GBP4, GABRE, ATXN7L1, SAMD9L, S100A11, EPHX1, IQSEC2, TLE2, MMP9, HOXD3, PEAR1, NYNRIN, MINDY2, SH3RF3, DCHS2, BTBD8, PTCH1, MTO1, MYO18A, SFXN3, CCDC39, PLXNB1, NEB, SH3BP5, DENND1B, PPA2, FNDC7, JRKL, MGP, ATG16L2, VSIG10, NSRP1, GIPC3, PPP1R1B, DPEP1, GAMT, GLRX, ROCK1, H3-3A, TLR2, SMOC2, MSRA, ESCO2, CROCC2, WDR72, KLHDC8B, IGFBP6, NEK8, KIZ, ARVCF, KCNIP3, GRPR, CITED2, IRAG1, KLF6, PCDHGA9, ACADM, TRERF1, GULP1, PDE4B, SEC23A, MKNK2, EMC9, ADAMTSL2, RGMA, FAM227A, LRR1, IFITM3, IL6, RBM20, HOXA3, FAM107A, GNG2, KLHL28, LTBP2, CCNG2, TRIM59, SULT6B1, ADGRD1, CEP55, CCDC28A, ZBP1, CFAP46, MOSPD2, CCDC169, MCCC2, PKNOX2, PTTG1, SGCE, PNLDC1, DCN, RASGRP3, TOMT, CACNB2, OSR2, NSDHL, CX3CL1, ANP32A, RSU1, SYT12, DHX58, ZNF431, SP4, REXO2, IFTAP, NOL4L, TMEM53, SCLT1, IDI1, TBX18, DGLUCY, CCN2, INCA1, PDE8B, LDB3, AGER, ENY2, SLIT3, ADAM11, PDP1, ME3, CDHR1, NMRK1, GPSM3, RINL, GPRIN3, CISH, JUP, CENPA, BRD8, RAB40B, MOSPD3, APLP2, NRM, PPP1R12B, MZF1, FAM124A, PKDCC, ADAM22, GSTM1, FAM168A, AGBL3, MID2, TNFAIP6, TACC3, SCN7A, ATAD5, TNFRSF18, ITIH4, FSCN1, RASL11B, CLDN9, WDR13, DRP2, MEDAG, DPT, SVIL, LUC7L3, TAGLN, S100A10, PDZK1IP1, PLEKHG4, ARHGEF25, KRCC1, SFMBT2, F3, PRODH, DRC2, PIK3IP1, SV2A, PIAS3, P4HA3, KRT19, ARHGEF28, CIRBP, H4C11, PER2, SLC15A2, APOL6, JAKMIP3, ETNK1, SLF1, ARHGAP20, CYP39A1, AMIGO2, SERPING1, GPR85, CEP89, BRAF, DLK1, CDC20, PLEKHF1, RAB3D, UNC13B, SLC2A13, ANGPT4, GRK1, SPRY1, SQLE, FAM8A1, KDM6A, LRRIQ3, SPARC, NOTCH1, ARHGAP21, GALNT15, SESN3, GLS, KIF20A, SCOC, LGALS9, LRIF1, ZFP62, TCF7L2, CELF2, ARHGAP18, CLK1, HAS2, DBT, NOTCH3, B3GNT6, PRR22, HDAC7, ARRB1, RAB11FIP2, ZC2HC1A, HSPG2, SKIDA1, DRAM1, PLK1, PLXDC1, CCDC92B, DOCK1, GHR, CYP7B1, HEY1, CDADC1, KMT2C, FMO5, CATSPER2, ASAP3, NXF3, DIRAS2, GPD1, TBXA2R, TGFBI, MMAB, TRIM24, RGS11, CCDC122, KCTD7, ANGPT1, ZKSCAN3, MTERF2, ARHGAP11A, G2E3, ZCCHC24, ATRX, P3H3, LRRC55, FHL2, EFCAB3, ACADSB, CEP290, NCAPD2, PDPR, TSPAN17, RCN1, CCDC152, CIT, TNNT3, TBC1D32, KIF14, NCALD, ZFAND4, DYNC2LI1, TGM2, TMEM278, KLF12, LOXL1, TXNIP, PCDHGA2, RDH5, DMAC2L, FBLN2, LXN, SUSD2, CBX3, ITGB4, UBD, PLSCR2, EYA1, LGR4, MEIS1, NFAT5, LYNX1, KRT7, ARHGAP10, WFDC12, IZUMO4, HSD17B14, DAG1, EIF2A, CCDC82, FSTL1, FCHO2, SLC46A3, CASP4, LIFR, TMSB10, NET1, RGS5, TNFSF12, ATF5, TBC1D8B, FBN1, SNX18, SLFN5, LRRC4C, DOK2, COL27A1, LPP, PNISR, RBMS3, MAN2A1, MT-ND1, CYP2S1, EMC2, S100A13, LRP2BP, BMI1, NDC80, XAF1, CPED1, NDRG1, AFF3, LRRCC1, ZMYM5, MARVELD1, RALGPS1, FILIP1L, TMEM140, POLR3GL, EIF4B, BICDL1, C1RL, PPP2R3A, BACH2, CAV1, ZKSCAN4, ZC4H2, RXRA, ENAH, NUAK1, NRP1, LDHA, MAP2, CHD9, PDLIM5, DNAI4, PPM1K, OBSL1, STMN1, NEU3, PNP, PCDH19, SYNC, RAB13, DEK, VEGFD, TMEM220, SPC24, LGALS4, GAS6, BNIP3, NPAS4, PPP1R3C, VMAC, EIF2AK2, LZTFL1, SLC26A2, B3GALNT1, SCRN1, ITM2B, CLN6, WNK4, FAR1, FNDC1, GLIPR1, GPR173, RAB30, VEPH1, PER1, IRS1, ARMCX4, ZFHX4, BIRC3, CXCL5, FLT3LG, CDCA3, HDAC10, PAWR, CCDC183, RB1CC1, PTPRF, TREX1, RGS8, MFAP4, ILK, SGO1, ABLIM1, RGL1, ADAMTS12, ECSCR, PLSCR4, DNAJB13, TLR7, INPP1, TCF4, THAP2, UBTD2, PIGBOS1, ZFP41, UTP14C, FAM43A, GALNT9, ARHGEF19, DPYSL3, IRF7, IRGM, OLFML3, TNRC18, TTYH3, PCDHB12, ANKRD55, TLCD3B, CP, GBGT1, SORBS1, PSMB10, AIPL1, DNASE1, CKS2, ZBED6, COQ8A, LSP1, SIX5, HTRA3, NGLY1, DCHS1, SLC25A24, ANXA8, FUZ, ACOT11, CYP1B1, SETBP1, ATP8B2, ANKRD44, SERTAD4, RNASE4, TZMP1, ZMIZ1, ADAMTS6, PDCD4, LAMB3, RHOBTB3, ATP6V0A4, TCF7L1, PPM1H, DHRS4, RNLS, SRSF5, CHST12, NEGR1, CPAP, PSMB8, RNF135, PYROXD2, ATL1, SSBP2, SESN1, LGALS2, TCTA, NR3C2, OSR1, CCDC80, PHF14, CAV2, WDPCP, NFKB1, SCN10A, EPB41L4A, TIPE1, FZD5, SIAE, LURAP1L, OMD, GPER1, LLGL2, CNN2, RFX2, MN1, KYAT3, PCDH18, PCCB, RAB32, VAMP2, RTL8C, SCARA5, FMN1, BICC1, SULF2, MASTL, NOXO1, CFP, RAD21, COL16A1, SEC16B, CDC25C, SETD2, DDX60, CEP128, PPBP, TPI1, FAS, FRAS1, ZCCHC18, FXYD1, ITGA1, DEPDC1, BMF, TRIB2, SMARCA1, IL1RN, SIK1, IL18, POGLUT3, ACAT1, ID2, H2BC8, ADHFE1, AJM1, NEXN, HERC3, ABI3BP, GXYLT2, NCAPG, WRN, ERICH3, CNGA2, DOCK11, EPM2A, KAT2B, COX20, GBP7, ZHX1, FHOD3, GNAT2, LRRC56, PRSS27, SPATA24, LANCL2, H2AC19, CCDC74A, CDCA2, ABCA4, PRICKLE1, CDKN2C, SYNPO, MXD3, VCAN, LAGE3, FAM20A, NOD1, PDK2, SEPTIN4, FARP1, BPHL, HNRNPM, H3-5, CHD3, PIK3C2B, ZNF414, PLAT, BST1, OGN, TMEM176B, NREP, ERBIN, IGF2, BCL11B, TMEM44, GLIS3, ZSCAN30, MYL4, RCN3, SNAPC5, AGT, KANSL1L, JAK3, TNRC6B, MTSS1, RTL1, KRT5, PRC1, RNF122, R3HCC1, DDO, ACY3, KDM3A, VDR, GARIN1B, INHBB, FAT4, MICU3, KALRN, COL1A1, PHKA2, PER3, PDE7A, KANK2, IGF1R, SPC25, TOP2A, ADAMTS9, BNIP3L, CSAD, H2BC13, N4BP1, KIF18A, AURKA, STX17, IFT74, E2F7, NHSL2, TRIM7, TRIM21, CCND3, PHIP, PDGFRB, ELOVL6, UBA7, H3C14, ING4, HDX, COL1A2, LAMB2, PAPPA, ARID4B, VGLL4, HMGN3, FBXL22, TUBB2A, ABCA1, FXYD3, MVK, EPHA4, SLC9A9, TRPV1, STAP2, EPB41L3, NFIA, ANXA9, PKIA, PCDHGB1, CETN3, RPGRIP1L, SERINC4, PCOLCE, CPLX2, BIRC2, GPC3, NBEAL1, LOX, SARDH, MKI67, REV3L, DGKI, CABP4, NR2F2, H2AC25, SH3D19, MIGA1, AKAP13, MAP3K1, LGALSL, DEPP1

Column: PTR-40-6154-s001.xlsx-Sheet1-Unnamed_60
Genes (546): ABHD3, AOX1, STMN4, PPBP, CCDC116, RAB15, ANKRD33B, PDK4, ADAM8, KLK9, ARHGAP44, PLEKHH1, S100A3, GLYAT, TRIM43B, RELT, STRA6, PSMD4, SLC6A8, GSTA3, CFAP74, FHDC1, CYP1A1, IL1A, SLC35F1, NUP62CL, CSRNP1, TMEM202, PECAM1, NQO1, MMP3, SLC66A1, KLHL21, CCNO, PSAP, TLCD2, RNF183, ASTN2, ALS2, BAG3, ATP6V1H, CBR3, PRKAR1B, SLC18A1, NRXN2, TTN, NRCAM, AMPD1, BFSP1, INSL6, VNN1, VAT1, SERP2, HFE, HTATIP2, WFDC3, BTN1A1, LIX1, ALPL, GSTO2, IL18R1, ADGRA1, CCDC81, TDRD6, SLC22A23, AOC1, PSMA1, DNAI7, PLAUR, KANSL2, VWCE, SYT17, PLXDC1, MICU1, RENBP, IDE, SOD1, FRAT2, MEGF11, SORCS2, MYO5C, TRIM17, PCTP, TCF23, SLC22A5, PYGM, GSR, MYRFL, HAVCR2, CD300A, PCDHB3, ITGB7, MEP1A, PROCR, SYN1, GGCT, GRTP1, PSMB6, CPM, SLC8B1, SPTBN4, SLCO4A1, MREG, AGRP, PITPNM2, GPC1, ITGB2, BLVRB, UFSP1, GNMT, TCTN2, PRDX1, LIMK1, GPAT3, ESYT3, BBLN, XDH, TBKBP1, MMD, DUSP2, TMEM232, ABR, HMGCS2, MARK1, DUSP4, HHIPL2, PABPC1L, OMP, MPP4, ACSBG1, SERPINA9, ZSCAN18, DNASE2, MEIOC, FSD1, SRXN1, SLC1A2, TENT5C, DUSP9, ANKMY1, CHD7, CDCP1, PTGS1, FMNL1, WHAMM, GSTA2, RNF128, FOSL1, TNS4, UPP1, NAP1L2, BTNL9, SLC20A1, KRT76, SUMF2, ZBTB32, HSPH1, PRAM1, BPIFC, EEPD1, GCLM, PKP3, PPM1E, ATF3, MAP7D2, NEK10, AMIGO1, LAMC2, DNAJB13, PITPNC1, ATP23, IL4R, SERPINE1, CNTF, CTSW, FAM180A, FBXO2, JAKMIP3, KCTD19, SBSN, SQSTM1, MARCHF10, VWA1, TXNRD1, EPPK1, PTPRN, UAP1L1, RBM38, UPK3BL1, RAB37, RAB5IF, CAT, PRDX6, CELSR1, FTL, HPDL, CREB3L3, ABCC2, CRYBA4, TREML4, SYT8, GALR2, EVPL, PSMB5, PRR7, ADRM1, NYX, SERPINI1, KLK6, TAF7, SLC43A2, SLC39A4, NPLOC4, TGM3, CYTH4, GLDC, SLC16A11, MYH11, ACADVL, AMHR2, CCDC87, NECTIN4, DHRS3, DNAH10, SAMD10, ADPRM, SORD, SLC16A10, PRRG4, OBSCN, GBA1, GNGT2, ATP8A2, DGAT2, HVCN1, TBC1D2, MLKL, ACOX2, TRIM29, FGFBP1, TEX14, OLR1, ALAS1, ALPI, PSMC3, CYP26B1, GIPC2, KCNH1, BAIAP3, CHPF2, WFIKKN2, IBA57, ORAI1, DNAJA4, IL33R, TBR1, RAB33A, PIK3R5, ESD, VMA12, CAMK2B, AKAP6, FER1L6, GLA, DNAJC12, PHOSPHO1, GSTA4, PSMB7, ZXDA, ZFPM1, HKDC1, ADSS1, CFAP184, PVR, B4GALNT3, GABARAPL1, SLC6A7, PHF1, LRRC8D, PRSS35, TUBA4A, NR1D1, LAYN, MYL6B, ZFHX2, PSMC4, CSTB, PLET1, MRGPRE, ATP13A4, ETHE1, GLUL, ANGPTL4, IGDCC4, HORMAD2, TMEM116, MAMDC2, ARHGEF6, NGEF, ASB4, MAP3K9, HSPB8, AMPD3, SRGAP1, MFSD6, NOS2, CSTL1, OGG1, PFN2, RAB20, MFGE8, RND2, P2RX6, CD300LB, PSMC2, NID1, PLIN2, ALDH3A1, EID3, SLC48A1, CTSA, CD93, SELP, TCF7, ENTPD5, LSMEM1, DRC9, DPP7, GPRIN2, PTGS2, MAFG, GJB4, JPH2, ACKR2, ITGA7, WNT9A, FLCN, LRGUK, SDCBP2, PAFAH2, CAMK2A, FNDC9, NAGPA, ADCY7, DOK7, TTLL7, ZFAND2A, DMKN, PSCA, GML, PPCS, EPS8L2, IL17F, TNFSF13B, VTCN1, ARHGAP22, NR1D2, PRR13, ASIC1, SCML4, UBE2O, FOLR1, SLC11A1, BNIP5, TCN1, CCL2, TMEM179, ABI3, TSPAN5, OIT3, TNFRSF9, NECTIN1, CALR3, SGPL1, NUDT15, CFAP161, GSTA5, MCF2L, ALOXE3, RAPGEF5, CREG1, MANBA, ARC, EPB41, SRPX2, CD68, SEMA4D, KRT16, LIPE, USP20, RAP1GAP, ITPRIPL2, NIM1K, REEP1, ATP8B3, TRIM6, PSMD1, KRT14, ACCSL, CNGA3, ABCC4, CD7, TMEM158, PSMB3, ELMO1, ATP6V0B, HSPA4L, FOXN1, KRT8, GAREM2, PSMB4, ID2, KLHL41, MOCOS, UBC, SNTA1, LAMA3, NPC1, SACK1H, HMOX1, ABCB6, B3GNT8, MFAP3L, PPFIA4, OSGIN1, FAIM2, STAB1, CLBA1, ELFN1, HSD3B7, LRRC14B, PSMC5, DNAH2, SSTR5, IL36G, CCDC30, ADORA2B, CSF1R, PSMD2, SLC40A1, CITED1, ATP1A3, SHANK2, DEDD2, GCLC, EPHX2, FRAS1, TMTC1, FUCA2, EMILIN2, TLR4, PADI2, TINAGL1, TECTA, VWA3A, PLIN4, NEURL3, GPATCH3, DNAH6, MLLT11, SHTN1, TDRP, APOB, ABHD4, SLC5A6, GDPD1, DLK2, GCNT3, GRHL1, DUSP3, FAM219A, PSMD3, EFCAB6, PSMA5, EEF1A2, SAXO4, PDE1B, LRP4, ATG9B, DEPDC7, ZSWIM7, CPT1A, LRRC24, TIGIT, VWF, CCL7, CADM4, TMC8, CDH23, PRTG, ASGR1, GAA, PLCB2, ATG14, MMP10, GDNF, ZDHHC14, ADGRF5, LPIN3, CMYA5, IER3, GSTA1, SEMA6B, ANGPT2, UPK1A, COLEC11, GSTM1, GPRC5A, OSER1, PSMA7, DMTN, SLC16A5, TESMIN, TALDO1, PDE2A, VGF, TXNDC2, IL12RB1, MYO18B, CTSD, IVL, PGD, TMEM132A, DUSP1, FGFR1, GAL3ST4, BDKRB2, NCKAP1L, HGSNAT, PSMD11, PNPLA2, ABCA6, DNMT3L, ROM1, GBE1, OLFM1, GSTO1, LVRN, NWD1, FGD3, PLB1, CXCR6, TWIST2, GRHL2, LGR6, B3GNT3

Column: PTR-40-6154-s001.xlsx-Sheet1-Unnamed_61
Genes (831): H4C11, FBLN1, MTFR2, ACTA2, VIM, IGSF9, TPX2, PHF19, LRRC17, ZGRF1, TNR, LDHA, RDH5, HELLS, GYS1, PDZD7, TIMP3, LMNB1, LPIN1, MASTL, MID2, HMGCS1, COL5A3, SYT13, EGLN3, COPZ2, RHBDL1, VGLL3, AQP1, H4C9, FAM114A1, RAD54B, MINDY2, RAD51B, GRIA1, RASSF4, RRM2, MRNIP, NCAPG, GTSE1, HSD11B1, CCNE2, EFCAB11, ALDH1L2, PSAT1, KCNN3, KPNA2, SCD, SRD5A1, NCAPG2, ACLY, PBK, MTHFD2, CENPE, THSD7A, GAS2L3, COL6A2, RASSF2, ZBP1, DEPDC1, UBE2L6, SKA3, DRAM1, CDH13, OSR1, CDC25B, FASN, DIRAS2, PARP16, P4HA3, HSD17B7, RBL1, GREM2, EBF1, GALE, SACK1D, KCNK3, P4HA1, NAB2, CSF2, EXO1, CORO2B, POLQ, MX1, KLHL33, GPR137C, CCL11, PDE1A, BGN, IL18, JAM2, LCA5, PLAC8, ANKRD1, BARD1, KRT13, CPED1, RUBCNL, CXXC4, GIPC3, SPDL1, PTGER1, PANK1, FZD5, ARHGAP33, GBGT1, MCM8, RSAD2, CDK1, CCL5, ADAM12, LRP2BP, GGT7, TLE2, PPP1R3C, INSIG1, OXCT1, PIMREG, TBC1D31, SEPTIN6, AMT, CNTLN, GBP7, PLK1, KNSTRN, KIF24, CENPI, PDK1, DRP2, CCNA2, DHRS9, NDRG1, FDPS, TNFRSF18, AK5, PHYHIPL, FIGNL1, PWWP3B, SKA1, DUSP8, SLC2A6, UNC13C, MECOM, PLA2G4C, H2BC18, MX2, SELENOP, ERG28, FHL2, SEC16B, DHCR7, PKIA, FXYD3, ORM2, WDR72, OGN, APLN, GSTT1, PI15, SC5D, GULP1, PHACTR1, ADAMTS12, CCNB1, CACNB2, CDON, IQGAP3, VAMP3, HACD4, AACS, CCDC82, TAS1R2, NCALD, NPAS4, HGF, LCLAT1, FBXO48, PIGA, CDO1, HYLS1, EGR1, AURKA, NUF2, MND1, KIF2C, DCN, KIF15, SMC4, ZMYND15, HJURP, ALDOC, HSF2BP, TG, DBT, UBE2C, BHLHE40, CCDC152, CEBPD, NR1D1, NFIA, IRF7, HOXD3, KCNIP3, LPCAT2, FSBP, ETV1, TSPYL4, SPARCL1, SPIB, PCDHGA8, NTRK3, KIF18A, CDH11, ANKLE1, ARHGAP18, MKI67, FAT4, CCDC34, SORBS2, TAGLN, ZMAT1, G2E3, CDCA3, MBLAC2, TSPAN32, HMGCR, PANK3, MYBL1, TRPV1, DHCR24, CALU, SLC68A1, PHYHD1, KRT83, ARMC2, LIPG, COL28A1, IL1RN, FANCI, TMEM97, LRR1, PRSS27, GEN1, SEMA4G, SCD5, TLCD3B, KRT19, CENPP, HP, BNIP3, KCTD14, NR2F6, SPC25, GLIPR2, CTSO, SQLE, OSMR, KIF21B, RTL5, CLIP4, NSDHL, SLAMF8, FAM161A, SGCD, KIFC1, ACTG2, OAS2, TNFRSF25, PRR11, SLC16A3, COL5A2, CCDC138, FAR1, NDC80, ARHGAP19, FABP5, SNED1, CENPK, ELOVL6, SORCS1, ASPN, GPR88, GCAT, CHRDL1, WDR90, CBLN3, ADGRA2, MAD2L1, TNMD, ARSJ, VCAN, CRIP1, RTN4RL2, LAMB3, CTH, FADS1, KIRREL3, LRP2, TLCD3A, NHSL1, CENPA, RGS20, GRAMD2A, SELENOH, POLA1, XKR5, XRCC2, MROH2A, CABP1, MELK, SLC1A5, MT-ND6, PLXNA4, MAP2K6, LIFR, PSRC1, KIF23, TBX15, SULT1A1, PVRIG, H2AX, PCK2, RIGI, NFIB, NANOS1, JAK3, RAB6B, PLEKHA4, NCAPD2, FMOD, CEP128, TOP2A, COL20A1, GMNN, ADAMTS5, CELF5, HMGB2, CCSAP, ERCC6L, CENPN, GLI1, CCNB2, ISG15, SULF2, CLMN, NECAB3, SH2D3C, CCDC17, SMTN, MYL9, TMEM107, TFAP2A, COL1A2, GPR17, ERRFI1, OTUB2, ANGPT1, CEP55, SAMD9L, CIT, EFCAB3, PNLDC1, MAP2, IDI1, SPC24, FDFT1, TRAF3IP3, CYP39A1, GFRA2, ACVRL1, SMC2, XPNPEP2, ITGA1, GBP6, LCAT, GALNT18, PAPPA, ESPL1, C3, UBD, LCK, SLC7A5, ADAMTS9, GAS2, AHR, TPI1, ASPM, CLSPN, CDKN1B, ISLR, PARPBP, MARCKS, SAMD5, TRIB3, E2F8, PROKR1, PLCB4, PCLAF, ALDH18A1, SKA2, ABCB11, SREBF2, DDX60, TDRKH, DNM3, ECSCR, RDH11, CCDC18, FANCA, TK1, ABCA9, FADS2, KIF22, EGR2, COL3A1, RNF213, TGFBR3L, PAQR4, CALML4, RGS2, CAPN6, FAM135B, NEGR1, DIAPH3, FAM20A, MVD, CDHR1, P2RX3, MGP, COX6A2, TRPV2, P4HA2, TNNI3, STMN1, WNT6, MOSPD2, STARD4, BLM, FLT3LG, MXD3, SFXN2, MFAP4, CCDC74A, RNF144B, NEMP1, MPST, KLHL23, CNGA2, PYCR1, NLRP2, PDE1C, ATP1B2, PFKFB1, GRPR, CYGB, NPAS3, RAD51AP1, GPER1, IFIT1, NAALAD2, CSGALNACT1, NPPB, UTP14C, TACC3, DSCC1, RBMS3, SH3TC2, LGI4, FEZ1, SFRP2, KIF20B, MATN4, MASP2, HOXA2, CIART, TBXA2R, OAZ3, FZD4, ARHGAP29, SPAG5, CFP, ITGBL1, FLRT2, PMVK, SCRN1, DDIAS, GFRA1, FKBP11, DLK1, RBP1, PKNOX2, MMACHC, ABI3BP, NUSAP1, CREB5, TNC, GJB5, HROB, DENND2D, APOL6, TBC1D8B, MSMO1, H1-2, TMEM123, OSR2, H3-5, STIL, GPC3, DOC2A, SLC1A3, SPN, PCDHGA3, FBN1, SERPINB8, ACAT1, PLK4, BST1, CSRP2, C4B, CDCA2, VILL, TM7SF2, NRBP2, BUB1B, RASGRP3, PPL, ULBP1, ACSS2, SP100, CDKL2, PDZK1IP1, ANKRD37, CD53, TCEA3, ARHGAP20, PID1, CENPF, ADAMTS6, FOXM1, COMMD10, CKAP2, ITGA2, BCL11B, BRIP1, TSC22D3, MAF, SERPING1, BORA, MBD4, CEP112, DQX1, SLC9A9, NEXN, NOTCH3, ACTA1, CPT1B, PCYT1B, CYP11B1, PRELID2, NRM, H2BC4, TROAP, RGS8, GAS6, COMP, ARHGAP11A, PGK1, PAPPA2, RTP4, IFIT3, CLDN19, SYNM, IGF2, ECT2, CENPL, AURKB, PPARGC1A, HAS2, CIP2A, FBXO5, KRT15, UHRF1, TTK, H1-4, RTL1, S100G, OSTN, XTBD1, NREP, GLT8D2, CCDC148, TMEM45A, MIS18BP1, CCND2, TMCC3, NPR3, MFAP5, VEGFD, BUB1, GP1BB, NSL1, SGO1, JAG1, GPR35, FANCD2, PPP1R3B, LXN, FZD1, INCENP, CCDC169, H2BC13, TUBE1, SUSD2, ACAT2, ARHGEF39, ZWILCH, PRSS22, THPO, IDI2, SSPN, PFKL, ABCG4, FNDC1, ADHFE1, PRUNE2, ESCO2, GBP2, POLE, ACSL3, LRRC55, TUBB6, IGF1, MTSS1, HSPA12A, MVK, STAT1, TUBA1A, LAMA4, KNL1, IZUMO4, AVIL, WT1, VCAM1, CEP72, TICRR, CFB, LPAR4, PARP14, CENPM, EPHA4, ADAMTS1, SELENOW, HACL1, CDKN3, SIAH2, ARHGEF15, TNFAIP6, SPIDR, SPATA24, GPR85, CLEC2D, SMOC2, FAM162A, KIF20A, COXFA4L2, NCAPH, SMARCA1, GBP3, MYBL2, COL6A5, KDELR3, HYKK, FAM13C, PRC1, PSD4, SAPCD2, NCAM1, BICC1, COL11A1, ARMCX4, ATP2A3, FMN1, H1-3, NEIL3, CENPQ, UNC13A, FST, NOD1, PCDHGB1, NRGN, GNG2, DGKA, CXCL10, PAPSS2, LNX1, ACACA, IFI44, KIF11, HIGD1A, PCDHGB6, MPEG1, CALCRL, NCKAP5, DLGAP5, SERPINE2, MEGF6, LRRC4C, FAM111A, APOBEC1, FBLN5, POSTN, TMEM44, TUBB2B, E2F7, TIPE1, VEPH1, EGLN1, PSMB9, SH2D6, PIF1, PCDH18, DNAAF3, HOXD8, CLU, APOD, FKBP14, ISOC1, PRKG2, CDC25C, SERPINB2, KLF6, THY1, RGS11, H1-0, PRRG1, FN1, CALHM5, F5, AK4, ANLN, TLR6, RAP2A, FXYD1, KRT7, GPHA2, CAV1, PYROXD2, KIF14, LDLR, LMO7, DHX58, CDCA8, CENPH, CAPNS2, CHRD, IKZF2, DPEP2, PKDCC, BRCA2, PIPOX, RINL, NR2F2, CHAC1, NPNT, S100A1, XAF1, DDO, PROB1, DEPDC1B, HMMR, SPP1, LSS, CERS4, STAT2, SPON2, LMOD1, GDPD3, ERO1A, PTPN6, WFDC12, SNAI2, TRABD2B, SHCBP1, TYMS, PKMYT1, PLAU, OMD, MROH6, ADGRG6, CKAP2L, PI16, H2BC9, MAPT, RAD18, CP, PDE3B, OIP5, PCYT2, TEDC1, KIF4A, ISM1, MMS22L, SEMA6A, H2BC6, GPC4, SOCS2, H2BC8, KNTC1, IKBIP, CDC6, FOS, FANCB, LBH, OSGEP, DCK, AOC3, INHBA, CCDC8, USP18, ZFPM2, ITIH2, CMPK2, MMAB, CLCN6, NAALADL1, BIRC5, H3C14, AGER, PTN, HID1, ENOX1

Column: PTR-40-6154-s001.xlsx-Sheet1-Unnamed_62
Genes (238): PRTG, GALR2, SLC11A1, ICA1L, FGD3, XDH, GPLD1, PRKN, CALR3, SLC25A23, SLC40A1, GSTA2, PDE5A, MYRFL, MYH11, PDE1B, TMEM179, PPFIBP2, HDAC5, PITPNC1, ACCSL, FRAT2, SCG5, LIPE, HMOX1, UPK3BL1, KCTD19, PLIN4, ELFN1, CPT1A, DNAJC12, CXCL5, VTCN1, GSTM1, CCDC152, MEIOB, ABCG8, SORD, PHOSPHO1, EFCAB6, BLVRB, DNAH6, SYN2, FGD2, AGT, MUSTN1, SERPINI1, NWD1, SLC39A4, CAMK2B, ATG16L2, GSTA3, AOX1, ENTPD5, CAMK2A, PLIN2, RAP1GAP, NQO1, GPC1, FRAS1, COLEC11, AGRP, TMEM119, LGR6, HIP1, GSTA5, IL1A, NOS2, PIR, DNMT3L, CYGB, MIMS2, TENT5C, DLK2, GSTA1, EPPK1, ALPL, TNNT3, TNS4, LRGUK, SLC25A20, KLHL36, ATP8A2, DCXR, LST1, SH2D3C, AMHR2, DAND5, FRYL, MMP13, MCF2L, NRXN2, SLC7A7, ASGR1, SUSD1, LIPA, VSIR, AOC1, DHRS3, ID2, ADGRF5, LVRN, FOLR1, GLUL, MMP10, ANKMY1, EPAS1, FMO5, ACAA2, JAKMIP3, LRRC4B, COQ8A, FBXO2, FGGY, ACAD10, FER1L6, FGF23, ABCC3, KHK, CFB, SHTN1, SMAD9, ECH1, OLFM1, APOB, ACACB, PRKAR1B, GYPC, ANGPT4, SLC22A5, EXTL1, ANGPTL4, CLDN15, UPK3B, DEPDC7, TGM2, UBXN11, DPEP1, EPB41L4B, MAMDC2, CCDC87, SAMD12, LRP4, PPBP, PRICKLE1, NMNAT3, PINK1, ADAMTSL2, NHEJ1, CAMKMT, MARK1, FNDC9, ABCD2, IFI27, ATOH8, SLC16A5, SLC2A13, ADAM11, TESMIN, EPHX2, NME3, PHKG1, TMEM204, ITIH4, RAPGEF5, RBP2, MMP24, PRND, LRRC46, ATP8B3, IRAG1, SNTA1, ACOX2, HYAL3, PRICKLE4, GSTA4, LRRC24, DPT, EEPD1, ABCC4, HMGCS2, CD300LB, CCNO, TCP11L2, RUFY4, SLC1A2, PDK4, C8G, SORT1, OBSCN, P2RX6, ETFB, FHOD3, LOXL2, DRC9, FTL, WDR93, CITED1, ARSG, VNN1, GJC2, CCDC183, GIPC2, CIAO3, SRPX2, ALDH3A1, CAMP, ITGB5, NAPSA, HOATZ, NIPAL3, CD300A, TNFRSF9, SLC48A1, IER3, ASB4, ENPP5, RAB37, HSPB2, SEPTIN4, NEURL3, ICAM5, MMP3, MYL6B, CCL17, DLGAP1, SELP, PLEKHA6, CYFIP2, MGST1, FGFBP1, BDH2, YPEL1, USP50, ALOXE3, EDA, SDSL, TCN2

Column: PTR-40-6154-s001.xlsx-Sheet1-Unnamed_63
Genes (357): TM6SF1, TRPM6, PLCD4, HMGCR, KRT19, MX2, MNS1, MTHFD2, FAM20A, EGR2, ABCE1, TUBB3, UBASH3B, KCNAB3, NR4A1, KRT80, ATRX, EGR1, FAR1, MT-ND6, NIPAL1, PMVK, SCD5, OAZ3, ANGPTL6, BNIP3, HSD17B7, TUBB2B, GPR85, TENM4, ITGB4, RGS2, ACAT2, GDAP1L1, PPEF2, SC5D, EPRS1, CACNB2, TMT1B, MIF, SOAT2, HEPHL1, SHMT2, TRAF3IP3, PLA2G4C, ANGPT1, AK4, IP6K3, CIART, FMN1, ABCA4, GFRA1, SPON2, SPIB, TDRKH, BCL11B, WFDC12, TEC, ROCK1, SMC2, LDHA, SLC7A3, LRP8, CENPF, HMGN5, CDSN, LCA5, SEPTIN7, PPIG, ACSL3, SYCP1, ITIH2, H2BC18, RSAD2, AKAP5, TIMP3, H2BC8, FZD4, PI15, MTHFD1L, DDX21, SLC7A5, DCN, H2BC13, DNAAF3, IL11, IL18RAP, GATA3, VCAN, NECAB3, SPMIP7, GLP2R, HTATIP2, RNF32, AACS, HSD11B1, ERO1A, COL6A5, SACS, ATF3, UBAP1L, CAV1, TNFAIP6, LSMEM2, WT1, CATSPERD, KIF21B, IL1RN, LYAR, ECSCR, APOL6, DEK, FERMT3, LPAR4, TRPV3, PHEX, ATP2A3, HMGCS1, LRIF1, LRP2, ARSJ, SERPINB2, MLF1, MAPK6, MUC2, NOTCH3, FAM162A, NRG4, ERBB3, H1-4, MEDAG, AFAP1L2, BPIFC, MBLAC2, RNF144B, BLM, RGS11, SPON1, GRAMD1C, TLCD3B, C3AR1, INHBA, NPC1L1, EGR3, COX6A2, SLC1A7, IFI44, GALE, KLK14, WDR72, KIF18A, SELENOW, FOSL1, APOBR, NEXN, EXOC5, DYRK4, TARS1, LRCH2, ESCO2, ISM1, MBNL2, RTN4RL2, PPL, VEGFA, NOL8, ZAN, LRP2BP, SLC18A2, PRKG2, MX1, APLN, LCK, LIPG, DDIAS, ARHGAP29, STON2, MAP1B, ZSCAN18, WNK3, CENPE, FDPS, P4HA2, CTH, HAS2, LYSMD3, FXYD3, RALGPS2, H3C14, SLC16A6, KIF20B, LRRC17, PNMA1, CABP1, CNGA2, P4HA1, TRIB3, CLN3, CHAC1, CXCL10, CLDN9, ECEL1, GP5, LRRC14B, CATIP, CEP290, CCDC141, PRSS22, CYP51A1, FGF21, H1-3, CASP8AP2, MPHOSPH10, MVK, IPO7, PDE4D, SLC1A3, PROKR1, IL6, IL33R, RAB3B, TRIM43B, MASP2, IDI1, TAF4B, HGF, IKZF2, COL3A1, DEPDC1, FAM169A, CYB5R1, TAF9, MSMO1, TMEM236, AKAP9, KTN1, ULBP1, PDE1C, FNDC1, PDE2A, MYBL1, PLK2, ESF1, AIG1, PCDH18, CHADL, H2BC9, HIGD1A, ALDH1L2, NLRP2, OSR1, DENND2D, OSTN, STARD4, GRIA1, CAV2, EEA1, TSPAN18, ASPN, SMC3, EIF2S2, SLTM, HELLS, SAG, CEP170, TAS1R2, H2BC4, CCDC169, IFIT1, ENO2, LAG3, CERS3, SMC6, HK2, NPHS1, GPR35, TM7SF2, MAP2, LRRC4C, MIS18BP1, C4B, CCNE2, LSS, SAP25, ACSS2, E2F2, COL5A3, HOMER1, FLRT2, CELF3, KIRREL3, NPR3, GFPT2, TPR, ACSL4, ADGRG6, PKIA, ELOVL6, GARIN1A, ASNS, ABCC12, SLC1A5, STK3, PI16, MKI67, ADAMTS5, CPT1B, PRSS27, PGK1, UNG, POLR3G, H3-5, SH3TC2, IGF1, LGI4, TMED5, TAF7L, ANKRD1, NTRK3, TNMD, CREB5, UTP14C, ARHGAP5, GREM2, SLC23A3, MVD, NAALADL1, SEMA7A, BDKRB1, FOS, SLC7A11, RBM25, ERRFI1, PDK1, HIF1A, BCAT1, LCORL, NSRP1, PLEKHA4, NSDHL, COL28A1, MRGPRF, CLOCK, SMC4, PANK1, CEP162, KRT16, SERPINF2, RIF1, ANK2, CAMK1D, ACACA, ADAMTS6, SLC7A1, SIAH2, CRACD, ADAMTS1
